Paper: PMC11579457
Gene lists read by software from the paper's tables and supplementary files (Rummagene). Names were converted to human gene symbols, whatever the organism studied; row order is not kept.

Column: 41598_2024_79341_MOESM2_ESM.xlsx-Table_S1-Unnamed_1
Genes (29): ATF3, CDK8, CDK9, CEBPB, CTCF, E2F7, E2F8, EGR1, GLI2, HINFP, HNF4A, HOXA1, KLF3, KLF5, MAX, MED1, MED12, POLR2A, RAD21, RELA, SMC1A, SMC3, SP1, TAF3, TAL1, TCF7L2, YY1, ZBTB7B, ZNF143
